Paper: PMC6877617
Source: Rummagene, which extracts columns of genes from supplementary tables. Genes are given as human symbols even where the study used another organism, and not in the table's order.

Column: 41419_2019_2116_MOESM12_ESM.xlsx-128_enriched_CM_Co_vs_CM_C-Unnamed_3
Caption: sNF96.2 CM and sNF96.2/Capan-2 co-culture CM, compared to Capan-2 CM (Fig. 8a; Supplementary data **3**)  Supplementary data 3
Genes (122): PDGFRB, PXDN, TNPO3, HIBADH, MATR3, CRKL, PIN4, LDHB, SAFB, DDAH1, SPARC, EMILIN1, TP53I3, TUBB2B, FN1, MYOF, COL6A3, NNMT, DNAJC9, TNFRSF11B, PSAT1, UBE2M, SMS, COL5A2, CYTL1, CD81, DKK3, DYNC1I2, CSDE1, VCAN, CCDC124, LOXL2, LIF, FSTL1, FSCN1, USP39, NAP1L4, LRRC47, NT5E, MMP2, PPIC, CHID1, HTRA3, ZYX, ALDH2, TFG, KRT6B, IGFBP5, SRPX, CLTA, THY1, ANGPT1, UCHL1, RPA1, VAPB, ERAP1, EIF4EBP1, COL16A1, SPOCK1, ATXN10, COL4A1, C1R, LIPG, PSMD6, LTBP2, FNTA, FST, STMN1, MCFD2, KRT17, CORO1B, PDGFC, PDGFA, AK1, STC1, PSMD5, WNT5A, ACTN1, FN3KRP, DPP9, LGALS1, CCL2, HNRNPAB, SF1, TGFBI, PRNP, NANS, AKR1B10, PCSK1N, SOD2, BASP1, SFRP1, CDH4, ATP6V1B2, PRSS23, STC2, JUP, COL6A2, PSMD4, DAZAP1, NEDD8, TPM2, MT1G, IGFBP7, FHL2, HMGCS1, EDF1, ARPC1A, MFAP2, PRPF8, PPIL1, FLG2, PLIN3, PDLIM7, COLEC12, EIF4B, SRGN, SVEP1, PCOLCE, COPS7A, PFDN2, CUL4B

Column: 41419_2019_2116_MOESM12_ESM.xlsx-156_enriched_CM_S_vs_CM_C-Unnamed_3
Caption: sNF96.2 CM and sNF96.2/Capan-2 co-culture CM, compared to Capan-2 CM (Fig. 8a; Supplementary data **3**)  Supplementary data 3
Genes (147): ANGPT1, PRPF8, SMS, TP53I3, HEBP1, DSC3, PRNP, BIN1, NAP1L4, SNRPF, NANS, EIF4EBP1, UBE2M, CHID1, NT5E, CHLSN, SRPX, DYNC1I2, CLTA, PSMD4, PCSK1N, SRGN, CORO1B, UBAP2L, ALDH2, UCHL5, SAFB, PIN4, H2BC11, DAZAP1, PPP1CB, SNRPC, COPS8, ATXN10, DPY30, STC2, CYTL1, CUL4B, IPO9, UCHL1, DNAJC9, COLEC12, SNRNP40, PREP, LTBP2, FHL2, DCTN2, FDPS, HDAC2, TARDBP, SVEP1, PPIC, ERAP1, PFDN2, ATP6V1B2, EBNA1BP2, LIF, PDGFRB, HTRA3, FSTL1, FNTA, EMILIN1, PABPN1, SERPINE1, CD81, MMP14, PPP2R5D, AKR1B10, HMGCS1, IRGQ, INHBA, TUBB2B, LIPG, LRRC47, IGFBP7, HNRNPH3, NOLC1, FLG2, PPP1CC, FN3KRP, HMGB3, PPM1G, CRKL, MCFD2, PRSS23, MYOF, CKAP5, HIBADH, COL4A1, PPIL1, THY1, G3BP2, LGALS1, RPA1, STC1, FTL, BASP1, PDGFC, RRP9, WNT5A, JUP, BCCIP, APEH, ARPC5, SF1, EDF1, USP39, TPM2, PSMD6, COL16A1, SEPTIN8, TNPO3, CCL2, AK1, SPARC, DPP9, TNFRSF6B, CSDE1, DNAJB1, MATR3, NAE1, ZYX, ARPC1A, SOD2, VAPB, TFG, KRT6B, AIFM1, MMP2, PSMD5, FST, UBFD1, NEDD8, COPS7A, CCDC124, CBFB, PDLIM7, PLRG1, MYH10, PPCS, PDGFA, PLIN3, PFDN5, COL5A2, CDH4, SFRP1, PAMR1

Column: 41419_2019_2116_MOESM11_ESM.xlsx-1_380_TOT_MS-CM-Unnamed_3
Caption: cancer cells and Schwann cells, we then determined the proteomic profiles of secretomes from Capan-**2**  Supplementary data 2
Genes (1316): CD59, ACTR2, DAG1, NUCLEOLIN, RPLP1, VNN2, SRM, RBP4, USP39, CALD1, WDR77, CHLSN, MUC5AC, CDH1, GMPS, KRT2, GRPEL1, PSMD2, CTSZ, VDAC2, FST, H2BC12, TXN, SERPINI1, AP1B1, RPL18, PSMB5, DTD1, MTHFD1, PFDN5, CTSH, RPS9, GSN, APOB, UCHL1, CYTL1, RBX1, C1R, SF3A3, GPI, LRRC47, CHID1, DSTN, MYL6, HMGB2, PSME1, ELAVL1, MYOF, RPL10A, KRT73, CTSA, CCT4, RPL7, SRSF11, KRT8, TGM2, UBE2I, PFKP, SFPQ, PSMD7, HNRNPM, HNRNPR, ALDOC, CNBP, VCAN, TCN2, FN3KRP, UROD, SOD2, CCT5, SRSF9, RPS20, PLOD2, CAPNS1, PYGL, PDCD6IP, SEC24C, COPS4, ABCA10, ILF2, SERPING1, HINT1, CCT2, PPIB, KPNA5, ARPC1A, AK2, TNFRSF11B, CADM1, ACTC1, MFGE8, HSPG2, C1QBP, OGN, GSTM3, MCFD2, CCT8, CANX, CYGB, SLC7A5, USP5, CRK, LRRFIP1, RPS19, RECQL, SRSF1, MMP7, RPL23A, PRDX2, PRDX6, RPL8, COPB1, PLAT, CKAP4, CUTA, PPP2CB, IGF2, KRT16, KRT6A, RPLP2, FGB, UGDH, PCBP2, HPCAL1, SLPI, SEC23A, PDLIM5, GMPR2, MDH2, PRDX4, CAND1, PAFAH1B3, XRCC6, RAB2A, TPD52L2, ALPG, CORO1C, RPS27A, CLSTN3, CREG1, S100A6, TES, COPS3, COL5A2, CST3, LSR, PITPNB, ADAM10, SEPTIN9, RARRES1, RPL29, ERAP1, SEC22B, DNAJC8, EPRS1, PNP, SRP54, CFI, RPL22, TRIM28, RPL11, CDH6, MIF, ATP1A1, CTSC, TWF2, FMOD, PSMA2, F13B, PSMA4, HNRNPH3, PPP1CA, GLRX3, RPS15A, FEN1, TFRC, PSMC3, EDIL3, EIF5B, PSMD13, LRP1, GALNT5, PSMC6, ANPEP, FNTA, HNRNPC, SLC25A5, TRA2B, RPL35A, PSAP, LMNB2, NRP2, PLXNB2, C9, SPOCK1, NCAM1, CAB39, HSPA8, DUT, JUP, CCN2, ITGBL1, RBBP7, IL1R2, APOC3, ATP6AP2, ADSS2, CTPS1, PRSS23, RPS10, MINPP1, TFG, MT-CO2, ALDH1A3, LUC7L2, MVP, PRPS1, SCPEP1, COL5A1, S100P, KLK6, KRT5, RBBP4, SF1, ILF3, NID1, COLEC12, VEGFA, HNRNPF, RTN3, MGAT2, RSU1, LAMP1, PTK7, DDX5, CDH11, PPIL1, GALNT2, SEMA3A, PSMA5, RPL15, B3GNT3, RGN, SNRNP40, APEX1, EIF3L, RAB14, STAM, UBE2L3, MARCKS, CALR, PAM, VCAM1, LAMC2, CPVL, RPS23, AIMP2, ERP29, DNAJC3, PSMB9, PRPF8, CXCL5, MCM6, ESD, PCBP1, CYC1, VPS35, RPS13, EIF6, FTL, EEF1A2, PTPRK, LRRC59, MYBBP1A, FKBP1A, KRT14, EMILIN1, CCT7, PPA1, BZW1, TUBA1C, KHSRP, RAB7A, ACTL6A, ACTN1, HEBP2, CARS1, ITM2B, LIPG, LOXL2, PLIN3, HNRNPH1, EXT2, MAT2B, P4HB, SF3B3, NAMPT, VIM, AKR1A1, RPL13, PSMB3, VAPA, CPN1, RUVBL1, TWSG1, LAMB3, BLVRB, NAA50, RPL3, SCP2, RPL18A, PLOD1, TAGLN2, LTBP1, CTSS, RAB1A, SF3B2, PSAT1, SERPINA10, SNRPD3, ADK, COL21A1, LAMA4, CLEC3B, GMFB, CAPZA1, KPNA2, GGH, RPS28, U2AF2, PSMA3, DSP, FLNA, PSMA6, SRSF8, METAP2, CD44, RPL27, PLG, GAPDH, COMP, COPS2, TSN, COL2A1, SRSF6, LDHB, NUDT5, HMBS, ETFB, SRSF7, BUB3, CBFB, HPX, NNMT, EIF4A1, MAN2B1, AHSG, EIF4B, NSFL1C, LTBP2, PSMC2, KRT1, EEF1B2, DHX15, COPS8, CD81, MAT2A, KPNB1, PAMR1, PCNA, RANBP1, SFXN1, BTF3L4, RPS8, TNPO1, RPL31, DKK3, PGRMC2, STC1, CACYBP, STRAP, ACAT2, BTF3, KARS1, PFN2, NAE1, LAMA5, KLK11, PPP2R1A, MMP14, SF3B1, TIMP2, COL1A2, ANP32B, C3, SPARC, F10, PGD, TPM1, CLSTN1, MATR3, EXT1, GNB1, TARS1, ALCAM, AP1M1, RPS7, TPM2, LCN1, HBB, UBA2, HSPA4, NUDT21, NACA, ACLY, CNPY2, NUDCD1, PTPN11, ECM1, EIF4EBP1, MANBA, SH3BGRL, MASP1, IGFBP1, CNDP2, HNRNPD, EWSR1, ERP44, LGALS1, COTL1, LGALS3BP, IGFBP2, DPP3, TINAGL1, PPP5C, RPS3A, PPIC, ANXA11, CANT1, BCCIP, ALB, VDAC1, CDH4, KLK10, PFN1, SUPT16H, TXNRD1, BLVRA, LDHA, WARS1, IPO7, NUCB1, SEMA4B, POTEF, A2M, LYPLA2, SNRPE, PPP2R2A, CEACAM6, RPL32, PPP3CB, SERPINC1, CS, ST13, FASN, UBE2N, YARS1, KRT18, VTN, COPB2, EIF4A3, IRGQ, PSMB4, KRT85, TRAP1, TUBA1A, NASP, RAP1B, ATP6AP1, SNRPD2, COL6A1, KRT83, RPL24, ECH1, PSMD5, HNRNPA3, EZR, NIBAN2, UFM1, RPL23, PKM, ANXA6, COL10A1, APP, ENOPH1, PRDX3, PPIA, KPLCE, POSTN, NAGK, PDIA4, DNM1L, DPY30, TTR, IGFBP7, RAB10, LCN2, YWHAG, RRP9, PTGR1, MST1, DBN1, TPI1, LFNG, CCT3, MAPK1, SERPINE1, EIF3J, H1-5, ETF1, NEDD8, HTRA1, ADSL, UCHL3, GGCT, KRT10, MAP4, RO60, FGF19, SFN, EIF3E, PTPRF, TPP1, ATP5F1B, ARF3, SRI, SERPINB8, CCL2, FDPS, TUBB2B, PCSK1N, PLRG1, ANP32A, AP2A1, KPNA4, CSF1, PTMS, CDC37, MCM2, RPS3, FUCA1, CAPN2, POTEJ, FBN1, TBCA, AARS1, EGFR, AP2B1, EFTUD2, H2AZ1, PHB2, EIF1B, MANF, AOC3, SRSF3, ACTR1A, LMAN2, EIF2A, GLO1, COPE, LGALS3, RPS4X, CTSD, EIF2S1, NAP1L4, APLP2, RCC1, ME1, FBLL1, HABP2, BZW2, ARCN1, AIFM1, MSN, SYNCRIP, LRPPRC, DPP9, HMGCS1, PEBP1, TCP1, DPYSL2, HGFAC, DDX21, DCTN2, HNRNPA1, PTBP1, CDH2, MAPRE1, TNFRSF12A, RPA1, RPS25, PSMB6, HSPA9, DHX9, EEF1A1, RCN3, CBX1, PFDN4, THBS2, CALU, DUSP3, EHD1, YWHAB, KRT19, MMP2, CCT6A, CLEC11A, CD82, BPNT1, GSTO1, ARPC3, DDX6, DEK, PROCR, HSPE1, EFHD2, TUFM, DPYSL4, NQO1, RTN4, FLNB, AXL, CUL4B, PAICS, RAB11B, MACROH2A1, PIN4, EIF2S3, ACTR3, COPS6, NAP1L1, SLC39A10, IDH1, PRKCSH, CRISPLD2, DCD, CCN1, RNASE4, PRMT5, VNN1, SPTBN4, COL16A1, GOLM1, RPS24, EREG, MAGOHB, SMARCC2, S100A11, LECT2, HYOU1, SNRPA, AKR1C3, ENPP2, SGTA, PSMD8, YWHAQ, SHBG, PPP1CB, ARPC5, DAZAP1, SEPTIN11, F11, CKAP5, SLC1A5, GOT1, SERPINB6, PPT1, VCL, TUBB3, HNRNPU, SEC31A, SERPINA5, EFNB2, GPC1, ABRACL, YWHAZ, IGFBP6, PUF60, ACTB, EIF3B, PCMT1, RPL6, FSTL1, HEXB, PDCD6, CAPRIN1, CCDC158, DDX3X, PSMC5, PPP1R12A, DDAH1, TPM4, ITIH4, TALDO1, DNAJA1, IMPDH2, F13A1, AP2M1, UBAP2L, RPL9, ABHD14B, PRPF19, COPS5, OLA1, HSP90AB1, LRG1, DPYSL3, PHPT1, GCLM, B2M, RPL35, NUDC, TAF15, TUBB4B, IQGAP1, EIF3G, F11R, PLS3, HLA-A, RPN1, PPP1CC, SEPTIN8, GC, KRT17, LOX, VWF, ARHGAP1, AKR1B1, RNPEP, C1QTNF3, HNRNPUL2, PTGFRN, HNRNPAB, FXR2, PDIA6, RBM3, GLG1, CTNNA1, SSRP1, TIAL1, HDGF, HSP90AA1, YWHAE, RPF2, PAFAH1B1, G3BP1, EIF3M, IFT25, TMPO, VBP1, NPEPPS, CFL1, PTGES3, SNRPB, LUM, PPP2R5D, APOA2, SUB1, RPS5, NAPA, DMBT1, PLAU, EIF3C, GRN, COL4A2, DDT, REEP6, EDF1, ACO2, CTNNB1, LAMC1, EEF1G, HEBP1, XPO1, FLG2, IL33R, SUMO1, HEXA, PARK7, PCDH1, PHB1, PGM1, GDI1, DLD, PGLS, PRDX5, FH, IGFBP5, PTPN1, COPA, CMPK1, TLN1, UGP2, FKBP4, IDH2, RHOC, LYZ, VAPB, TNC, CTNNBL1, RPS14, NOP58, RNASET2, COL4A1, MYH10, AKR7A2, GSR, CSTB, SDC1, QSOX1, FBLN1, AIMP1, ALYREF, ITIH3, EEF2, ARPC2, SEC61B, PFAS, COL12A1, LASP1, DIABLO, S100A10, EIF2S2, MRC2, ZYX, SDC4, FKBP3, SAR1A, LIF, TNPO3, NUCB2, SRP14, IDI1, SPINT2, GNAI2, PSME2, H1-4, SFRP1, APOE, QSOX2, ARF4, F5, MDH1, UBE2K, B4GALT1, PGM3, COL6A2, C1S, SHMT2, S100A4, ALDH2, ULBP2, RPL12, HMGA1, PA2G4, RBMX, PSMA1, RPL5, WFDC2, IARS1, G3BP2, ADH5, DYNC1H1, EEF1E1, CAP1, SNRPD1, GRB2, SF3A2, PGM2, BHMT, BMP1, H2BC11, CYB5B, LTA4H, UBE2D3, PZP, COL1A1, GCNT3, PDLIM1, HBG1, CRKL, PPIE, ATP5F1C, PDXK, LAP3, ASAH1, AFP, ATRN, ITIH1, UCHL5, HLA-C, SERPINA7, SPTBN1, APEH, RALY, G6PD, STC2, CORO1B, MAP1B, RPSA, BANF1, RPS11, CYRIB, LSM2, UBE2M, GAA, RPS16, SNRPC, EPCAM, COL11A1, RPL19, SET, TUBB1, EIF3I, TXNL1, SRGN, NRP1, ARPC1B, TGFB2, HIBADH, FAM20C, APOH, KHDRBS1, RAC1, GNS, SAFB, RPL14, CAV1, TBCB, PYGB, CNN3, H2AX, ATOX1, HK1, PRDX1, CFB, LAMB1, MCM3, SNRNP200, NARS1, RPL34, CYCS, RANGAP1, PABPC1, EIF4E, EIF3H, POR, KTN1, RPL4, PCDH12, MT1G, BLMH, NUTF2, RPL13A, UBQLN1, LAMA3, SLC3A2, AHSA1, SCRN1, OTUB1, BASP1, HARS1, ANGPTL3, GSPT1, PFDN6, TP53I3, PDGFA, COL6A3, PSMD4, KRT75, PABPC4, THOP1, ARPC4, SOD1, GOT2, TUBA4A, KRT31, ADAM9, DARS1, SSBP1, CHIA, HMGB1, TIMP1, FN1, VAT1, ERH, SERPIND1, IGFALS, DDX39B, PGLYRP2, GFPT1, TXNDC17, SERPINH1, ATXN10, SUMO2, HSPA13, PSMC1, MET, COPZ1, RPL17, LTF, UBLCP1, CENPF, HLA-B, PARP1, PCOLCE, ATP5F1A, ANGPT1, SSB, SF3B4, IL1RAP, SLC25A3, WDR1, MRPL12, APOM, TARDBP, PDLIM7, PROS1, PFDN2, PSMB7, OAF, NUMA1, SPTAN1, DDX1, SNRPF, MYH9, COPS7A, AKR1B10, PXDN, LIMA1, GSTP1, API5, TPR, EIF3A, ENO1, STIP1, FGG, CPA4, IPO5, S100A16, NOLC1, RRBP1, ANXA1, ATIC, LYPLA1, CPE, SEC13, SEMA7A, NPM1, EBNA1BP2, HNRNPA2B1, EEF1D, MARCKSL1, CLIC4, SERPINB1, MFAP2, PDGFC, SPON2, DDX17, PPIH, ARL3, VASN, GANAB, CLIC1, NPTX1, SRPX, CFH, ACO1, THBS1, AHCY, EIF3F, RPL26, MCM5, RPL7A, PLXDC2, GOSR2, RPL27A, LMNA, HSPH1, QPCT, PAPPA, AP1G1, CCDC124, RCC2, CHMP4B, COL3A1, NANS, CAPZB, FABP1, DYNC1I2, EIF4G1, DKK1, CLU, WNT5A, ANXA4, INHBA, RPL28, LSM6, LGMN, RPS2, TPM3, BIN1, KRT33B, FHL2, COL18A1, KRT7, NONO, TNFRSF6B, APOA1, CRIM1, FUCA2, CFD, IGLL5, PSMD6, CDH13, SDF4, SERBP1, RPL36, LMNB1, EIF3D, THY1, RPS12, HNRNPK, YBX1, COPG1, USO1, LTBP3, PDGFRB, TFPI, PSMA7, NT5E, TUBB, COL9A1, CLTA, DYNLRB2, RPLP0, GDI2, FSCN1, FBN2, NOP56, RAN, FHL1, VCP, TGFBI, ANXA2, PSMD11, XRCC5, SERPINF2, RPS21, CUL1, PSMD3, IGFBP4, RAD23B, TPT1, PABPN1, CP, NEO1, DDB1, PRMT1, KRT6B, STMN1, SERPINF1, C7, CD9, AHNAK, DNAJB1, RNH1, PSPH, PDCD10, PLBD2, RPS18, CTSB, GLUD1, FSTL3, LCP1, SMS, UPF1, CSTF1, YWHAH, NPC2, SPARCL1, HTRA3, GBA1, RPL30, TFF2, CHST14, LAMP2, APOA4, GNG12, ANXA5, TGFB1, GM2A, DYNLL1, RPL21, USP14, PSMD1, DSC3, PTX3, F2, RBM39, SH3BGRL3, HNRNPL, PCSK9, CRYZ, ASNS, AGRN, PRNP, RUVBL2, NXN, UBFD1, CXCL1, MSLN, ITIH2, FAH, FARSA, CLTC, GPS1, PLOD3, ARHGDIA, HSP90B1, TKT, KIF23, FLNC, SNRNP70, PGK1, CDC42, PREP, EIF5A, NME1, SPINT1, LIPA, GNB2, GLOD4, PPM1G, THBS4, EFEMP2, C5, HPRT1, RARS1, FARSB, IGFBP3, PRSS22, PSMB2, KRT9, UBA1, TXNDC5, EIF3K, SND1, YKT6, CSE1L, ACTN4, IPO9, SF3A1, ST14, PHGDH, EIF2B1, IMPA1, NCR3LG1, HMGB3, HDAC2, PLEC, ECHS1, HSPD1, PSMB8, EIF5, PSMB1, AK1, HSPA5, PSME3, ATP6V1B2, LOXL4, RPS6, SERPINE2, CAPZA2, EFEMP1, CAPN1, GDA, RCN1, CSDE1, PDIA3, PPCS, FAU, CD109, FTH1, DNAJC9, ALDOA, IGF2R, GDF15, MCM7, HSPB1, SKP1, GNPTG, FABP5, PACSIN2, PLTP, CBX5, APRT, DBI, BGN, SVEP1, DNAJB11, SEPTIN7, FUBP1, PEPD, CAPG, ITGA2

Column: 41419_2019_2116_MOESM11_ESM.xlsx-Proteins_per_group-Unnamed_4
Caption: cancer cells and Schwann cells, we then determined the proteomic profiles of secretomes from Capan-**2**  Supplementary data 2
Genes (1312): MAPK1, TRIM28, NUCLEOLIN, AP1G1, PPA1, DPYSL4, FGG, EEF1A2, PSMB4, CTNNBL1, THBS1, ECM1, RUVBL2, GMFB, GDF15, CSE1L, NRP1, CREG1, CNDP2, DIABLO, SSB, LFNG, CAB39, COL12A1, TFPI, APEX1, ARCN1, PSAP, ALB, LCP1, PGM3, LTA4H, DDX1, CXCL1, CKAP5, PPIC, AP1M1, RCC1, VCP, ATOX1, PNP, FGF19, RPL30, LYZ, RPS23, AHSA1, IL33R, HSP90AB1, EIF5, PDGFRB, AHSG, CLTA, BTF3, PDLIM7, GMPR2, ERP29, SVEP1, TUBB3, LTBP2, PTGR1, RPLP0, FGB, PPP1CA, GNAI2, ATP5F1B, CMPK1, DDX3X, MRPL12, QPCT, EIF2S3, FABP1, AP2M1, PZP, CUL4B, KPNB1, DNAJB1, RPS3A, RPL34, LOXL2, HSPA8, NACA, ENPP2, EIF5A, CBX1, GRB2, SRGN, TNPO3, NAMPT, DKK3, CPN1, NUDC, SLC3A2, CUL1, RPSA, KRT33B, ANXA5, PSME2, APRT, ARF3, KRT73, EFHD2, COPS5, GALNT2, ITGBL1, CLIC4, PRPS1, CBFB, ATP1A1, PPIB, PDIA4, MCFD2, COL6A1, C1QBP, LAMA5, CENPF, EIF3L, NPC2, ILF2, REEP6, RPS21, IFT25, PAICS, RBM3, SERPINH1, NASP, SEPTIN11, HARS1, DYNC1I2, SNRPD2, VAT1, SH3BGRL, ATP5F1C, TINAGL1, SERPINE2, LIMA1, RBX1, VDAC1, COMP, RPS3, DMBT1, CCT4, EEF1E1, RSU1, RPS4X, PDLIM1, PSMB6, EREG, COPS2, RPL23, RPS25, HEBP1, EXT2, LRG1, GNS, KRT31, OLA1, STC2, UBE2K, TNC, HK1, CLSTN1, EIF3M, ARPC1A, SFXN1, MTHFD1, LMAN2, IL1RAP, NARS1, LGALS3BP, SSBP1, PROS1, HSPH1, GSTM3, RUVBL1, NIBAN2, DNAJA1, PGM1, ARHGDIA, CFB, RNASE4, ARL3, PCMT1, RAD23B, UBQLN1, EIF6, CDH1, PDXK, NRP2, TUBA4A, ARF4, CPVL, LAMB3, YWHAG, LAMA4, ABHD14B, STIP1, MSLN, SLC1A5, PACSIN2, LAMP1, MCM3, YWHAZ, CALU, RBMX, VPS35, MMP14, NAP1L4, SLPI, NEDD8, CRK, CFH, XRCC5, HNRNPR, RPL3, RPS20, ASAH1, POTEF, FXR2, KARS1, NNMT, HMGB1, KRT75, PRDX6, PTBP1, FST, HDGF, PRSS23, RPS27A, VASN, IQGAP1, COL18A1, ANXA11, CADM1, AP2B1, MFAP2, PTGES3, KHSRP, TFG, LGMN, FARSA, MYL6, LIF, UBLCP1, FTH1, BLMH, RPS9, CFI, C7, TPT1, PLTP, SPTAN1, NUTF2, RAB7A, RAB11B, RPL27, RPL10A, RPS14, VAPA, CTSC, DDX17, H1-5, CD82, RPS28, PRDX3, KRT5, LTBP3, NANS, SRI, DYNLRB2, VEGFA, FARSB, COL4A1, DUSP3, PTPN1, API5, DUT, COL1A1, PRSS22, RNASET2, DNAJC3, CCT8, HSPA5, UBE2D3, SF3B3, CSTB, CANX, UBA2, NCAM1, TUBB4B, H2BC12, CKAP4, HSPA4, RRP9, PPP2CB, CORO1B, GSR, YWHAQ, PABPC1, PPP1CC, TUBB2B, EFEMP1, RPL15, LTBP1, PARP1, PSMB9, LRP1, TXNL1, EZR, BASP1, RPL27A, EIF3G, LUC7L2, CRISPLD2, EIF3D, DPYSL2, KRT18, RBBP7, HNRNPH3, SAR1A, ST13, THBS2, DTD1, DBN1, NPEPPS, IGFBP3, NAPA, AK2, APOA1, RBBP4, BCCIP, ADK, DYNC1H1, EPCAM, EIF2S2, BUB3, SERPINI1, MINPP1, PSMA6, SUMO1, IGFBP1, CTNNB1, PSMD6, PGLS, HSP90AA1, RPL23A, EIF4G1, CPA4, CARS1, AKR1C3, MAT2A, PDCD6IP, RPLP2, AIMP2, B2M, SUPT16H, IL1R2, HMGA1, CHMP4B, BZW2, VTN, XRCC6, GM2A, KLK6, ECH1, TBCA, POR, UFM1, UCHL1, NOP58, ACLY, NME1, DDX6, NONO, SF3A3, APOB, APOA4, PEPD, ITGA2, PSMD8, C3, KIF23, CNBP, F11, DPYSL3, EIF4EBP1, ESD, PSMB2, LSM2, GRPEL1, MAP4, GCLM, PDCD6, TRAP1, RPS19, PPP2R1A, ARPC4, LOXL4, PSMA7, SFPQ, TCN2, TPI1, SRSF9, TXNRD1, CFL1, PRPF19, CFD, HTRA3, PHB1, PRPF8, MMP2, QSOX1, PSMD5, RCN1, SPON2, SRSF3, LSM6, SEC23A, DYNLL1, DBI, DSC3, ETFB, IGFBP6, PPM1G, FAM20C, PPP1R12A, PPCS, ARPC2, FHL1, GLO1, CTPS1, LAMP2, H2AZ1, LDHA, METAP2, HNRNPU, PTGFRN, ACTR3, UBE2M, RANBP1, RPL18A, PCSK1N, PABPN1, KTN1, COL9A1, ERH, SF3A1, ARPC1B, PPP3CB, MANF, RPL9, CRYZ, PFDN4, SLC25A3, COPG1, VCL, SLC7A5, CNN3, ACTL6A, EIF5B, PPP5C, CPE, SF1, UCHL5, APEH, LTF, MASP1, DPY30, RAC1, HMBS, PSMD7, STC1, TLN1, MT-CO2, SPOCK1, EIF2B1, CYTL1, RCN3, YWHAB, SHMT2, PPP2R2A, S100A10, SEPTIN7, ABRACL, RALY, TXN, GNPTG, NAA50, PLG, PLXNB2, ALCAM, GLRX3, NSFL1C, SERPINA7, EIF2A, CDH2, ANP32B, KPNA2, BANF1, DSP, MET, PRDX2, CS, VNN1, SPTBN4, RANGAP1, FN3KRP, G3BP2, NUDT21, GGCT, MRC2, S100A11, MAGOHB, LMNB2, SERPINC1, H1-4, WARS1, XPO1, GSPT1, UPF1, CCDC158, RPL28, DNAJB11, H2BC11, PLOD1, COL3A1, TP53I3, HEBP2, DAZAP1, IPO9, PXDN, PLRG1, HEXA, GAPDH, PFDN5, CCT2, TPM1, EEF2, SCP2, RPL36, PGLYRP2, BGN, NID1, EEF1B2, YKT6, NQO1, ASNS, DDX39B, KHDRBS1, DCTN2, VBP1, ALYREF, IGLL5, RPS7, DDAH1, KRT6A, CAPRIN1, GLOD4, PFDN6, APOH, ACTC1, RNPEP, EIF4E, C1R, PABPC4, MGAT2, COL4A2, TIMP2, RTN4, CDH13, JUP, STMN1, GPC1, VCAM1, TGFB2, PFN2, AIFM1, DNAJC9, IMPA1, SERPINA5, SEMA4B, RPS16, SERPINF2, TGFB1, CTSB, APOM, MAP1B, SRSF6, PAPPA, SEMA7A, EFTUD2, RPL6, PSMB1, ACTN4, CRIM1, MCM2, FSTL1, EIF3I, CCT6A, CD44, OAF, MYBBP1A, SF3B4, TUBA1A, IARS1, AGRN, EGFR, RPS15A, PPP1CB, TARS1, ARHGAP1, PAM, ATP6AP1, RARRES1, FSCN1, AOC3, LIPA, COL6A2, SNRPC, RPL13A, RPL31, RPS12, SPINT2, LAMC1, MYH9, CDC42, KPLCE, BLVRB, MT1G, SERPINA10, APLP2, MDH2, SNRPF, PARK7, ARPC5, RPL22, C9, SEPTIN8, HABP2, LMNB1, GCNT3, CCL2, GOT1, AHCY, PAMR1, HGFAC, SLC25A5, MAN2B1, PITPNB, RARS1, SEPTIN9, ITIH2, GDI1, CAP1, LYPLA1, COPB1, PDGFC, ARPC3, USP5, EIF4B, ATRN, THOP1, FEN1, TPR, TARDBP, HNRNPAB, TKT, RPL7A, COPS8, LRRC47, CTSD, CLIC1, PSMD1, TUBB, CRKL, F10, DHX15, IRGQ, POSTN, SEMA3A, COPS3, CYGB, FMOD, GLG1, ADSL, CD9, C1QTNF3, ETF1, KRT83, SRM, GANAB, NAGK, CAND1, TGM2, PDIA3, EIF3B, HMGB2, HNRNPD, COL16A1, IGFBP4, SRSF7, MYOF, MST1, PGRMC2, MARCKS, PSME3, SH3BGRL3, ATP6V1B2, COPB2, AP2A1, PLXDC2, RPL14, TIMP1, TIAL1, HSP90B1, BIN1, TMPO, YWHAH, APP, GOSR2, IDI1, RAB10, G3BP1, SFN, PHB2, PCNA, FAH, FN1, CORO1C, ADH5, WDR77, EWSR1, PPT1, RNH1, TPM3, NUMA1, RPS10, NAP1L1, MIF, HNRNPK, EIF3A, CD109, KRT19, PSMB3, EHD1, PSAT1, HNRNPH1, LCN1, RAP1B, PSMA2, HDAC2, RPL4, OTUB1, IGF2R, VCAN, CDC37, RBM39, CAPG, SKP1, PUF60, PTPRK, IGFBP5, SEC22B, DSTN, FNTA, SPARC, RPL35, AKR1A1, DCD, PSMC5, RPL21, COL1A2, ATXN10, ULBP2, HNRNPL, UBAP2L, TXNDC17, KRT14, PFKP, TBCB, NUCB1, CAPNS1, CCT3, PHPT1, APOA2, SET, BTF3L4, CAPZB, HNRNPM, RTN3, HSPD1, TUBA1C, RPL19, SPINT1, AP1B1, UBA1, PPP2R5D, ACTR1A, SNRNP40, CSDE1, YARS1, RHOC, SERPINF1, ALDH2, CALR, C1S, ALDOA, NPTX1, ATP5F1A, USP39, PAFAH1B3, MVP, LIPG, CEACAM6, RPS8, WDR1, GRN, CP, AHNAK, PGM2, TNFRSF6B, GNB1, COL11A1, FAU, KRT10, ACAT2, FHL2, PPIL1, ST14, CYC1, ITIH4, U2AF2, PRDX4, PSMD3, S100A4, CST3, RPS11, MCM6, SND1, HMGB3, ANP32A, CCN2, CHLSN, LYPLA2, YBX1, UBE2L3, PSMA4, HPRT1, MARCKSL1, PIN4, PRDX5, PSMC2, PLEC, PCOLCE, KPNA4, AKR1B10, MACROH2A1, ACTN1, DDX5, DPP3, ERP44, S100A16, PFDN2, GGH, CXCL5, VDAC2, CACYBP, VWF, EIF3E, CHST14, HNRNPA1, COL21A1, ERAP1, TTR, F11R, HNRNPUL2, LCN2, CAPN1, PGD, C5, RPN1, PLS3, FUCA1, GAA, EDIL3, CTSZ, PFAS, RPL17, A2M, DEK, PPIA, PPIE, EIF3K, ABCA10, TCP1, RPF2, IGFBP2, FUBP1, CDH6, HLA-B, EEF1D, SF3A2, RPL11, SCPEP1, EEF1G, PSME1, COPS4, RPL7, VAPB, F2, LASP1, DDX21, RPS6, SERPINE1, ACTR2, MAPRE1, NPM1, CBX5, SF3B1, RAB14, FKBP3, COLEC12, GBA1, PLAU, B3GNT3, GOLM1, SNRNP200, ADSS2, LGALS3, ZYX, MCM7, MANBA, SUB1, TFRC, KRT6B, KRT2, CSF1, HTRA1, FBLN1, UGP2, KRT7, CAPZA2, PSMB7, ADAM10, SCRN1, NAE1, ATIC, LRPPRC, PTPN11, SSRP1, TWSG1, SF3B2, KRT1, CAPZA1, GLUD1, NUDT5, PCBP1, SUMO2, LMNA, FSTL3, ENO1, WFDC2, BHMT, PSMC1, RPLP1, ALDH1A3, UCHL3, INHBA, RCC2, IPO7, SHBG, MYH10, TNFRSF12A, SEC24C, RPS2, CD81, TGFBI, PYGB, F13A1, MAT2B, ANXA1, CYRIB, FBN1, GSTO1, HSPE1, SPTBN1, NOP56, PLAT, PTPRF, LRRC59, RPL13, SEC61B, PCSK9, PLIN3, HSPA13, WNT5A, HLA-C, HMGCS1, GNB2, TNFRSF11B, CUTA, PSMB8, RAB2A, ME1, PLBD2, KRT85, SNRPD3, DNAJC8, TXNDC5, PSMA5, UROD, COPS6, PSMA1, FBLL1, RPS24, H2AX, CCT7, TALDO1, MCM5, HNRNPF, LOX, CDH11, BZW1, KLK10, SRSF1, EIF4A3, LAMB1, RBP4, STRAP, PREP, QSOX2, RPL26, SDF4, CCN1, RPL24, LUM, FLNA, SRPX, CLTC, UBE2N, ILF3, PRDX1, FBN2, CDH4, EIF3F, PGK1, CLU, GFPT1, AKR1B1, CYCS, G6PD, IGFBP7, FUCA2, KLK11, ACO2, NOLC1, EMILIN1, DAG1, KRT17, FLNB, USO1, PSMC6, SERBP1, SLC39A10, PSMD13, COL5A1, RPL18, RPL5, LAP3, NEO1, COL5A2, ENOPH1, MSN, LAMC2, EBNA1BP2, CLEC3B, SPARCL1, GC, TNPO1, PHGDH, HYOU1, AIMP1, SRSF8, PEBP1, SERPINB1, HNRNPA2B1, CLEC11A, TFF2, HSPA9, MFGE8, TPM4, PSPH, PSMD11, DKK1, SRP14, GDI2, HNRNPA3, RPL35A, GMPS, HEXB, TPM2, EFEMP2, ITIH3, SGTA, KRT9, UGDH, PYGL, DNM1L, RGN, KPNA5, RPL12, CTSS, GPS1, APOC3, RPS5, EIF4A1, SDC1, COPS7A, OGN, SERPINB6, ANGPT1, FASN, PCDH1, DPP9, IPO5, PTX3, ADAM9, NUCB2, SNRPD1, ITIH1, CSTF1, BPNT1, DDB1, DLD, KRT16, CCT5, ELAVL1, ECHS1, HINT1, IGF2, CHID1, NXN, NCR3LG1, AARS1, NT5E, GPI, SRP54, RAB1A, IMPDH2, SEC13, AFP, TES, FLG2, CYB5B, CALD1, GDA, TAGLN2, FABP5, SNRNP70, GOT2, PA2G4, B4GALT1, SRSF11, CHIA, ANXA4, COPZ1, SNRPB, ANPEP, HIBADH, HPX, SAFB, SEC31A, LSR, PRNP, RPL8, RO60, SERPIND1, MMP7, SFRP1, PDLIM5, PSMD4, GSTP1, CTSA, TUBB1, HBG1, GSN, PLOD3, LDHB, PRKCSH, VIM, RPA1, COPA, FKBP4, TAF15, EFNB2, SMARCC2, CAPN2, CTSH, COL10A1, FKBP1A, EIF3H, TPP1, HPCAL1, SOD1, UBFD1, RECQL, APOE, BMP1, GALNT5, S100A6, EIF2S1, SERPING1, SDC4, F5, PDCD10, COL2A1, RPL29, HSPB1, EIF3J, PCBP2, MUC5AC, THBS4, SYNCRIP, IGFALS, CD59, DDT, RPL32, ACTB, DARS1, COPE, HBB, THY1, CAV1, HSPG2, EIF1B, LGALS1, PDIA6, PTK7, PLOD2, PRMT5, NUDCD1, AK1, CANT1, ANXA6, KRT8, ACO1, DHX9, COL6A3, IDH2, YWHAE, ATP6AP2, BLVRA, VNN2, PROCR, PAFAH1B1, MATR3, F13B, S100P, GNG12, MDH1, STAM, TPD52L2, COTL1, ANXA2, POTEJ, EDF1, SERPINB8, FLNC, HLA-A, HNRNPC, FH, PDGFA, CCDC124, PPIH, FTL, EXT1, RPS18, CLSTN3, PCDH12, PSMC3, ALPG, SMS, FDPS, ITM2B, SNRPA, USP14, EEF1A1, SNRPE, AKR7A2, CNPY2, EPRS1, LECT2, TUFM, ANGPTL3, PFN1, PSMB5, PTMS, LRRFIP1, P4HB, TRA2B, TWF2, LAMA3, IDH1, CTNNA1, UBE2I, TSN, ALDOC, PKM, PSMD2, RPS13, EIF3C, PSMA3, RAN
